Paper: PMC10520325
Source: Rummagene, which extracts columns of genes from supplementary tables. Genes are given as human symbols even where the study used another organism, and not in the table's order.

Column: mmc4.xlsx-TFBS_overlap-Unnamed_1
Caption: from ENCODE, 24 transcription factors show occupancy in both C1 and C2 (Figure 4E; **Table S3**)  Table S3. Transcription factor binding analysis, related to Figure 4
Genes (27): SAP30 TBP BHLHE40 AGO1 L3MBTL2 CTCF THRA E2F6 PML SMC3 MAX ESRRA RNF2 GABPB1 RLF ZNF639 GMEB1 HNRNPLL MNT RBFOX2 NRF1 PRDM10 ZBTB7A PHF20 PHF8 EGR1 IRF1

Column: mmc5.xlsx-sgRNA_sequences-Unnamed_1
Caption: See also Figure S6, Tables S3 and **S4**  Table S4. Capture-C gained region library and screening results, related to Figure 4
Genes (31): SLC22A13 FBXO22 PEAK1 SIN3A DNAJA4 RCN2 NRG4 TMEM266 SNX33 CIMAP1C PTPN9 IDH3A SCAPER U2AF1 SKIC8 ETFA ISL2 LINGO1 SH2D7 TSPAN3 CSPG4 PPP1R12C SNUPN COMMD4 HMG20A NEIL1 IMP3 MAN2C1 RPL9 PSTPIP1 CIB2

Column: mmc5.xlsx-screen_results-Table_S4_Capture-C_gained_region_screen_results_from_MAGeCK
Caption: See also Figure S6, Tables S3 and **S4**  Table S4. Capture-C gained region library and screening results, related to Figure 4
Genes (32): CIB2 LINGO1 RPL9 PPP1R12C MAN2C1 TMEM266 FBXO22 ACSBG1 SNX33 SCAPER COMMD4 SH2D7 ETFA TBC1D2B NRG4 U2AF1 IMP3 NEIL1 PSTPIP1 HMG20A SIN3A CIMAP1C RCN2 PTPN9 SNUPN TSPAN3 CSPG4 PEAK1 ISL2 SKIC8 DNAJA4 IDH3A

Column: mmc3.xlsx-sgRNA_sequences-Unnamed_1
Caption: sgRNA library covering the region at a mean density of 0.11 sgRNAs per bp (**Table S2**)  Table S2. MYNRL15 tiling library and screening results, related to Figure 3
Genes (6): POLR2A SF3B3 U2AF1 RPL9 MYC MYB
